Paper: PMC8370907
Gene lists read by software from the paper's tables and supplementary files (Rummagene). Names were converted to human gene symbols, whatever the organism studied; row order is not kept.

Column: 467_2021_5018_MOESM2_ESM.xlsx-Supplementary_Table2-Unnamed_18
Caption: Of note, no rare variants (minor allele frequency < 0.005) in CYP11B**2**  (XLSX 86 kb)
Genes (7): ALG5, CACNA1H, CHST7, EHMT2, HTR4, NUP153, RSPH6A

Column: 467_2021_5018_MOESM2_ESM.xlsx-Supplementary_Table3-Unnamed_18
Caption: Of note, no rare variants (minor allele frequency < 0.005) in CYP11B**2**  (XLSX 86 kb)
Genes (32): AAR2, AGTR1, AP5Z1, BSN, C5orf47, CCNI2, CENPI, DBR1, DNAH7, EFHC2, F9, FAM9B, GRIN2A, HAUS7, HNF1A, IGSF9, IRS2, LAPTM4B, LEKR1, MYH7B, MYOM2, NINL, NOS3, NUP153, PLEKHA6, PSORS1C1, PTH2R, PXMP4, RALGAPB, RTL9, SAXO5, ZNF319
